Paper: PMC13709349
Source: Rummagene, which extracts columns of genes from supplementary tables. Genes are given as human symbols even where the study used another organism, and not in the table's order.

Column: v1.xml-Table_3-Gene
Genes (15): BATF2, BST2, CXCL10, EIF2AK2, GBP1, IFI35, IFI44L, IRF1, ISG15, MX1, PSMB9, RIGI, STAT1, TRIM25, ZC3HAV1
